Paper: PMC9652171
Gene lists read by software from the paper's tables and supplementary files (Rummagene). Names were converted to human gene symbols, whatever the organism studied; row order is not kept.

Column: 10620_2022_Article_7411.nxml--Secreted_Proteins
Caption: top 10 associations between explant-CM secreted proteins and disease progression are summarised in Table **3**  Top 10 association between UC explant secreted proteins and disease progressionIL-2IL-7IL-8IL-31IL-23CRPPIGFIL-22MCP-1TNF-β
Genes (7): CCL2 CRP IL2 IL22 IL31 IL7 PIGF

Column: 10620_2022_7411_MOESM5_ESM.docx-0-Secreted_Protein
Caption: Supplementary file5 (DOCX 18 KB)
Genes (30): CCL17 CCL2 CCL4 CRP CXCL8 ICAM1 IL10 IL13 IL15 IL16 IL17A IL17B IL17C IL17D IL1B IL2 IL22 IL27 IL3 IL31 IL4 IL5 IL6 IL7 IL9 PIGF TSLP VCAM1 VEGFA VEGFD

Column: 10620_2022_7411_MOESM4_ESM.docx-0-Protein
Caption: Supplementary file4 (DOCX 19 KB)
Genes (28): CCL13 CCL17 CCL2 CRP CXCL10 FLT1 ICAM1 IL10 IL13 IL15 IL17A IL17B IL17C IL17D IL2 IL22 IL27 IL3 IL31 IL4 IL5 IL6 IL7 IL9 PIGF TSLP VEGFA VEGFD
